Paper: PMC4618350
Gene lists read by software from the paper's tables and supplementary files (Rummagene). Names were converted to human gene symbols, whatever the organism studied; row order is not kept.

Column: pgen.1005610.s008.xlsx-1-siPAP_Tot-gene
Caption: 1576 DEGs with decreased (downregulated) levels in at least one PPD inactivation condition (Fig 1A)(**S1 Table**)  DEGs identified in this study.This spreadsheet includes all DEGs from all comparisons in this study. See “notes” sheet for a complete description.(XLSX)  Click here for additional data file
Genes (1116): AASDH AASS ABAT ABCB6 ABHD11 ABHD14B ABHD15 ABHD16B ABHD2 ABTB3 ACAA1 ACACB ACADL ACADSB ACAT1 ACBD4 ACER2 ACSF2 ACSL4 ACSS1 ACTA2 ADAM12 ADAM19 ADAM9 ADAMTS20 ADARB2 ADD2 ADIRF ADM5 AGBL3 AGBL5 AGTRAP AJM1 AK3 AKAP7 AKR1A1 ALDH1A3 ALDH1B1 ALDH1L2 ALDH2 ALDH3B1 ALDH6A1 ALDH7A1 ALDOC ALKBH7 AMMECR1 AMN1 AMOTL2 AMZ2 ANKMY2 ANKRD1 ANKRD11 ANKRD12 ANKRD34B ANKRD36 ANKRD52 ANXA1 ANXA4 AP2B1 AP3M1 APEH APOLD1 APP APPL1 APRT ARGLU1 ARK2C ARL10 ARL17A ARMCX3 ASAP3 ASB1 ASCL5 ASL ASNS ASPH ASPNAT ASPRV1 ASS1 ATAT1 ATE1 ATF6B ATG10 ATP2B4 ATP5F1B ATP5MC3 ATXN1L ATXN7L3B B4GALT6 BAG4 BAG5 BANP BARX2 BBS10 BCAM BCAP29 BCAS4 BCL11A BCL2L13 BEX2 BICC1 BMPR2 BOP1 BPNT2 BSDC1 BTAF1 BTBD2 BTBD9 BTF3L4 BTN3A1 BTNL9 C10orf88 C11orf68 C11orf71 C12orf76 C14orf132 C17orf67 C1QTNF6 C1orf52 C2orf68 C2orf69 C6orf89 C9orf40 CA2 CABCOCO1 CACNG4 CALM1 CALM2 CALU CAPG CAPN1 CAT CAVIN1 CBFB CBS CCBE1 CCDC102B CCDC106 CCDC137 CCDC146 CCDC163 CCDC171 CCDC3 CCDC50 CCDC69 CCDC71 CCDC8 CCDC80 CCDC85B CCN1 CCNG1 CCNG2 CCNO CCS CD101 CD164 CD200R1 CD276 CD44 CD9 CDADC1 CDC14B CDC16 CDH2 CDH3 CDK19 CDK5RAP3 CDK9 CDKL2 CDKL3 CDKN1A CDKN1B CDON CDX2 CEACAM19 CEBPA CECR2 CELF2 CEMIP2 CEP250 CFAP144 CFAP69 CFD CHD3 CHIC1 CHID1 CHMP1B CHMP2A CHMP6 CHN2 CHPT1 CHRAC1 CHRNA10 CHTF18 CILP2 CIRBP CLASP2 CLDN1 CLDN18 CLN8 CNKSR3 CNOT6L CNTNAP3 COIL COL12A1 COL25A1 COL5A1 COLGALT1 COQ8A COX6C COX7A2 CPLANE1 CPNE3 CPT1A CPZ CRABP2 CREB3L2 CREB5 CTC1 CTH CTSA CTSO CTSV CYB561D1 CYB5R5 CYBRD1 CYC1 CYFIP2 DAPK1 DBNL DBP DCAF5 DCAF6 DCLK1 DCP2 DCXR DDB2 DDIT4 DDX6 DECR1 DECR2 DENND6A DEPDC1B DHRS2 DHRS3 DIAPH3 DICER1 DIDO1 DLG2 DLG3 DLL1 DLX2 DLX3 DMD DMKN DNAH14 DNAJB1 DNAJC15 DNAJC28 DNAJC30 DNMT3A DOCK11 DOCK4 DPP9 DPYSL4 DTD2 DTX3L DUSP3 DUSP5 DUSP9 DVL2 EDNRA EEF1A2 EEIG2 EFCAB13 EFEMP2 EFHC2 EFNB1 EFNB2 EFNB3 EGLN3 EHBP1L1 EHD3 EID1 EID2B EIF4EBP1 EIF4H ELMO2 ELOVL7 EMILIN2 EML2 ENPP2 ENPP5 EPAS1 EPB41L4A EPHA2 EPHA3 EPM2AIP1 EPS8 ERAP2 ERBB2 ERMAP ERMP1 ETFB ETS1 ETV5 EVI5 EYA3 FAAH FAAP100 FABP3 FABP5 FAHD1 FAHD2A FAM114A1 FAM117B FAM120C FAM169A FAM186B FAM219B FAM229A FAM241A FAM81A FAT4 FBF1 FBLN5 FBP2 FBXL18 FBXO32 FBXW8 FDFT1 FDX1 FDXR FECH FGD6 FGFBP3 FGFR3 FGFR4 FHL3 FIGN FITM2 FLNC FNDC3B FNIP2 FOXP1 FRAT1 FREM2 FRMD6 FSD1L FSIP1 FSTL3 FTL FUOM FYCO1 FZD1 FZD8 GABRE GALE GALK1 GALNT12 GALNT3 GAMT GAS1 GATA6 GCAT GCNT1 GCNT2 GFI1 GFPT1 GFRA1 GLE1 GLIS3 GLMP GLS2 GM2A GNRH2 GNS GOLGA1 GOLGA4 GOLGA8S GOLM1 GPAA1 GPAM GPC1 GPC5 GPCPD1 GPR160 GPR63 GPX1 GRAMD4 GRB14 GRHL3 GSR GSTM2 GSTO1 GTF2H5 GTF3C2 GUCY1B1 H1-2 HAUS4 HDDC2 HEG1 HELLS HEXIM1 HFM1 HIF1AN HILPDA HINT2 HIPK1 HIPK2 HMBOX1 HMBS HMGCR HMGCS1 HMGN2 HMMR HMOX1 HNRNPA0 HOOK1 HOXA3 HOXC13 HOXD8 HSBP1 HSD17B8 HSPA12A HSPA1B HSPA4L HSPB8 HSPH1 ID3 IDH2 IFITM1 IFITM2 IFITM3 IFT38 IFT70A IGF2R IGFBP5 IGSF11 IGSF3 IL17D IL32 IMPDH2 ING4 INO80D INPP4A INSR INTS2 INTS6L IQGAP2 IRF2BPL ISOC2 ISYNA1 ITGA2B ITGAD ITGB1 ITPRIPL2 JAG1 JAM3 JMJD4 JPH2 JRK JRKL JUN KANK2 KANSL1L KANSL2 KCNMB4 KCNQ2 KCTD12 KCTD17 KCTD18 KCTD7 KDM5B KDM7A KHDC1 KHDC4 KIAA0040 KIAA0319L KIAA1958 KIF1A KIF3A KIF3B KIRREL1 KLF12 KLF15 KLHDC10 KLHDC2 KLHL15 KLHL18 KLHL31 KRT17 KRT19 LAMC1 LAMP3 LAMTOR5 LANCL1 LAP3 LENG8 LGALS3 LGI2 LIFR LIMCH1 LIMK2 LIN28B LIN7C LMO4 LNPEP LONP1 LPAR3 LPCAT3 LPP LRATD2 LRFN3 LRP4 LRRC42 LRRC58 LRRC66 LRRC8A LRRFIP2 LUZP1 LY6G5B LYPD6B LYSET M6PR MAD2L2 MAP1LC3C MAP3K14 MAP4 MAPK3 MAPK4 MAPK8IP2 MAPRE3 MARCKS MARCKSL1 MAT2A MC1R MCCC1 MCFD2 MCL1 MCM9 MCRIP2 MDK MDM2 MED12L MED16 MEIS1 MEIS3 METTL23 MEX3A MEX3B MIB2 MICA MICB MIGA1 MINK1 MKRN1 MKX MLANA MMP17 MN1 MNT MOAP1 MOB1B MOCS3 MOSMO MOV10 MPND MPZL1 MRPL12 MRPL16 MRPL28 MSRB1 MSRB3 MSTO1 MSX1 MSX2 MTFP1 MTHFD2L MTMR12 MTPN MTSS1 MXD1 NAA10 NAA30 NAALAD2 NADK2 NANP NAP1L3 NAXE NCKAP5 NCOA2 NCOA7 NCR3LG1 NDNF NDST1 NDUFA7 NDUFA8 NDUFAF8 NDUFB10 NDUFB6 NDUFB8 NECTIN4 NEDD1 NEFL NES NFATC4 NFIA NFIB NFIX NID1 NIPSNAP2 NIPSNAP3A NKX2-2 NMB NME4 NOL9 NOPCHAP1 NOTCH1 NOTCH3 NPM3 NPTN NPTX2 NR1H2 NRCAM NRG4 NRN1 NRP1 NSMCE4A NT5DC2 NT5DC3 NUAK1 NUDCD2 NUDT7 NUDT8 NUF2 NUFIP2 NYNRIN OAS3 OAT OBSL1 ODC1 ODF2L OGDHL OSCP1 OSGIN2 OSMR OSTM1 OTUD3 OTULINL P3H2 PACSIN3 PALD1 PAM PAMR1 PAPOLA PAPOLG PAQR3 PAQR8 PARD6B PARP1 PATZ1 PAXX PBK PBXIP1 PCCB PCDH18 PCDH9 PCIF1 PCK2 PCLO PCYOX1L PDGFA PDK1 PDK2 PDK3 PDK4 PDLIM3 PDZD4 PDZRN3 PEA15 PELI2 PEX6 PEX7 PGAM2 PGBD4 PGM2 PHGDH PHPT1 PI4K2B PIDD1 PIERCE1 PIGA PIGK PIGM PIGQ PIGW PIGZ PIH1D1 PIK3R3 PKIG PKN2 PLBD2 PLCG2 PLEKHA1 PLEKHB2 PLEKHG2 PLEKHG4 PLEKHH2 PLGRKT PLPP6 PLPP7 PLS1 PMCH PMM1 PMP22 PMS2 PNKP PNLIPRP1 PNMA1 PNN PNPO PNPT1 POFUT2 POLE2 POLE4 POLR2G POMK PORCN PPFIA3 PPIP5K2 PPOX PPP1R12B PPP1R14C PPP1R2 PPP1R21 PPP1R3E PPP1R9A PPP2R2A PPP4R3B PRAME PRDM16 PRDX2 PREX1 PRKAR1A PRKCD PRKCH PRKD1 PRMT6 PROZ PRRX2 PRSS23 PRXL2B PSG4 PSMD10 PSPC1 PTBP2 PTCH1 PTGFRN PTP4A1 PTP4A3 PTPN2 PTPN3 PTPRJ PTPRS PURB PUS7 PXDN PYCR3 PYGL QRICH2 RAB31 RAB33B RAB3D RAB3IP RAB4A RAB5B RABAC1 RABGAP1 RABIF RAD54L2 RANBP3L RANBP6 RAP2B RAPGEF5 RASEF RASGEF1B RASL11A RB1CC1 RBBP6 RBM27 RBM28 RBM33 RC3H1 RCBTB2 RCC1 RDH10 RECK REEP3 RETREG1 REX1BD RFXAP RGCC RGL2 RGS10 RGS16 RHOF RIBC2 RMI1 RMND1 RNASEH2C RNF128 RNF141 RNF144A RNF182 RNF19B RNF208 RNF215 RPL12 RPRM RPS27L RPS6KA3 RRM2B RRP7A RSPO2 RTL8B RUNDC1 RUVBL2 RWDD2B SACK1B SAMD13 SAMD5 SAMD9 SAT1 SAXO2 SBNO1 SCARB1 SCARB2 SCOC SDC2 SEC14L1 SEC31B SEC61B SEH1L SELENBP1 SELENOP SELENOW SEMA3C SEMA3D SEPSECS SERP2 SERTAD1 SESN1 SFRP1 SGPP1 SHCBP1 SHISA2 SLC12A2 SLC16A14 SLC16A2 SLC25A1 SLC25A11 SLC25A24 SLC25A29 SLC25A30 SLC25A39 SLC25A53 SLC2A3 SLC30A2 SLC35F5 SLC35H1 SLC39A10 SLC39A4 SLC39A6 SLC43A1 SLC60A1 SLC6A6 SLC7A2 SLC7A6 SLC7A8 SLC9A3 SLFN11 SLIRP SMIM10 SMIM19 SMN1 SMPD2 SNRPD2 SNRPE SNTA1 SNUPN SOCS2 SOCS4 SOCS5 SORBS1 SORD SORL1 SORT1 SOX9 SP1 SPATA20 SPRED1 SPRED2 SQLE SRD5A1 SRGAP1 SRPRA SRSF8 SRSF9 SSH3 ST7L STAT2 STK17A STK32C STMN3 STX3 STXBP2 SUCLG2 SULT1A1 SURF1 SVEP1 SYDE2 SYNM SYT15 TAF6L TBC1D2B TBL1XR1 TBL3 TBX3 TC2N TCP11L2 TENT5B TET1 TEX22 TFAM TFAP2A TFAP2C TGFB2 TGFBR1 TGFBR2 TGOLN2 THAP7 THBS3 THOC6 TIAM1 TIGD5 TIMP2 TLE3 TLE4 TM9SF1 TMA7 TMBIM6 TMC7 TMEM107 TMEM116 TMEM141 TMEM167A TMEM184B TMEM185B TMEM186 TMEM231 TMEM245 TMEM263 TMEM41B TMEM45A TMEM64 TMOD2 TMPO TMT1A TMTC3 TNFRSF10D TNFRSF12A TNFRSF21 TNIP2 TNNT1 TNRC6A TNRC6B TOMM22 TOP6BL TP53I3 TPM4 TPRG1L TRA2A TRAK2 TRAM1L1 TRIM2 TRIM52 TRIM56 TRNP1 TRPT1 TSC22D3 TSLIG2 TSPAN18 TSPYL4 TSSK4 TTC8 TUBA1A TUBB1 TUBB2B TUBB3 TUBB4A TUG1 TUT1 TWF1 TXLNA TXN TXNL1 UBA2 UBA6 UBB UBE2D3 UBE2Q1 UBE2Z UBFD1 UCP2 UFSP1 UGDH UHMK1 UNC5B UNC93B1 UPRT UQCRFS1 UROD UROS USP31 USPL1 VAMP1 VAMP2 VAPB VAV3 VCAN VHL VIPR1 VPS13A VPS13C WDR25 WDR27 WDR54 WDR5B WDR88 WDR90 WNT11 WNT5A XKR6 XRCC2 ZBED8 ZBTB1 ZBTB16 ZBTB18 ZBTB20 ZBTB26 ZBTB4 ZBTB47 ZBTB5 ZBTB8B ZC3H4 ZC3H6 ZDHHC8 ZDHHC9 ZFC3H1 ZFP2 ZFP62 ZFP69 ZFP92 ZFPM2 ZKSCAN3 ZKSCAN7 ZKSCAN8 ZMAT3 ZMYM1 ZNF112 ZNF140 ZNF169 ZNF18 ZNF250 ZNF26 ZNF260 ZNF266 ZNF32 ZNF331 ZNF33B ZNF345 ZNF37A ZNF41 ZNF45 ZNF462 ZNF483 ZNF512 ZNF518A ZNF529 ZNF546 ZNF557 ZNF583 ZNF589 ZNF594 ZNF605 ZNF606 ZNF621 ZNF646 ZNF700 ZNF713 ZNF738 ZNF746 ZNF778 ZNF782 ZNF789 ZNF79 ZNF791 ZNF804A ZNF839 ZNF850 ZNF879 ZNHIT2 ZSCAN20 ZSCAN9 ZSWIM1

Column: pgen.1005610.s008.xlsx-2-siPAP_Nuc-gene
Genes (1267): AASDH AASS ABAT ABCB10 ABCB6 ABCC5 ABHD14B ABHD15 ABHD16B ACADL ACADS ACADSB ACADVL ACAP2 ACAT1 ACBD4 ACD ACER2 ACKR3 ACSL4 ACSS1 ADA ADAM12 ADAM19 ADAM23 ADAMTS15 ADAMTS17 ADAMTS2 ADARB2 ADGRA3 ADGRL3 ADIRF ADM5 AFAP1L1 AGBL3 AGBL5 AGO4 AHI1 AIFM1 AJM1 AK3 AKR1B1 AKR7A3 ALCAM ALDH1A3 ALDH1B1 ALDH1L2 ALDH2 ALDH6A1 ALDOC ALYREF AMMECR1 AMOT AMZ2 ANAPC4 ANGEL2 ANK3 ANKMY2 ANKRD1 ANKRD13D ANKRD26 ANKRD34B ANKRD36 ANKRD52 ANKRD9 ANO10 ANXA1 AP2B1 AP3M1 APEH APLP1 APOLD1 APPL1 APRT ARGLU1 ARHGEF26 ARK2C ARPP19 ARRDC4 ASAP3 ASB1 ASCL5 ASL ASNS ASPNAT ASPRV1 ASS1 ATAD5 ATAT1 ATE1 ATG10 ATP23 ATP2B4 ATP4A ATP5MC3 ATP5ME ATP8B2 ATXN1L ATXN7L3B B4GALNT3 B4GALT6 BAG4 BAG5 BBS10 BCAM BCAP29 BCL11A BCL6 BCL7C BICC1 BLVRA BLVRB BMPR1A BMPR2 BPHL BPNT2 BSDC1 BTAF1 BTBD2 BTBD9 BTF3L4 BTN3A1 BTNL9 BUB1 BZW2 C10orf88 C11orf68 C11orf71 C12orf76 C14orf132 C17orf67 C1QTNF6 C1orf35 C1orf52 C2orf68 C2orf69 C9orf40 CA2 CACNA2D3 CACNG4 CALHM5 CALM1 CAMTA2 CAPN1 CAPZB CBLB CBR3 CBS CCBE1 CCDC102B CCDC106 CCDC14 CCDC3 CCDC50 CCDC71 CCDC8 CCDC80 CCDC85B CCHCR1 CCN1 CCNG1 CCNG2 CCS CD101 CD164 CD200R1 CD320 CD9 CDADC1 CDH2 CDH3 CDK19 CDKL3 CDKN1A CDKN1B CDKN2C CDON CDS1 CDX2 CEACAM19 CEBPA CEBPG CELF2 CELSR2 CEMIP2 CEP250 CERS1 CERS4 CFD CGNL1 CHCHD10 CHCHD2 CHD3 CHIC1 CHID1 CHMP1B CHMP2A CHMP6 CHPT1 CHRAC1 CHRNA10 CHST11 CHST14 CHST15 CHTF18 CILP2 CIRBP CLASP2 CLDN18 CLN8 CMBL CNKSR3 CNOT6L CNTNAP3 COL25A1 COL2A1 COL6A2 COL9A3 COMMD10 COQ8A COX7A2 CPLANE1 CPNE3 CPO CPT1A CPZ CRABP2 CREB5 CREBL2 CRIP2 CRKL CRY2 CSTF2T CTH CTNNB1 CTSH CTSO CTSV CXCR4 CYB561D1 CYB5R5 CYBRD1 CYC1 CYFIP2 CYLD CYP1B1 CYP20A1 DBNL DBP DCAF5 DCP1B DCXR DDB2 DDIT4 DDX6 DECR1 DECR2 DENND6A DEPDC1B DEPDC7 DGKQ DHRS11 DHRS2 DHRS3 DICER1 DIDO1 DLG2 DLL1 DLX3 DMAC1 DMD DMKN DNAJB1 DNAJC15 DNAJC28 DNMT3A DOCK1 DOCK11 DOCK4 DOCK5 DOCK6 DPH3 DPYSL2 DRAM1 DTD1 DTD2 DUSP3 DUSP9 EAF1 EBF2 EBF3 EBF4 EBPL ECEL1 EDNRA EEF1A2 EEIG2 EFCAB13 EFCAB3 EFEMP2 EFNB1 EFNB2 EFNB3 EGFL7 EHBP1L1 EHD3 EID1 EID2B EIF2B4 EIF4EBP1 EIF4H ELOVL7 EMILIN2 EML2 EMSY ENPP2 ENPP5 EOGT EPAS1 EPB41L4A EPHA3 EPM2AIP1 EPOR ERAP2 ERBB2 ERMAP ERN1 ERO1B ETS1 ETV5 EVI5 EXPH5 EYA3 FAAH FAAP100 FABP3 FADS1 FADS2 FAHD1 FAM114A2 FAM117B FAM120C FAM169A FAM171A1 FAM171B FAM174A FAM186B FAM20B FAM219B FAM221A FAM222B FAM241A FAM3C FAS FAT4 FBF1 FBLN5 FBP2 FBXO32 FBXW4 FBXW8 FDXR FGFBP3 FGFR2 FGFR3 FGFR4 FIGN FJX1 FKBP1B FLT1 FMNL2 FNDC3B FOLR1 FOXD1 FOXK1 FOXP1 FOXP4 FREM2 FRMD6 FRRS1 FSD1L FSIP1 FSTL3 FTH1 FTL FUOM FYCO1 FZD1 FZD5 FZD8 G6PC3 GAA GABRE GAL GALE GALK1 GALNT12 GALNT3 GALNT6 GAMT GAS1 GATA6 GCAT GCDH GCLM GCNT1 GCNT2 GEM GET1 GFM1 GFPT1 GFRA1 GJB2 GLDC GLE1 GLMP GLS2 GLYCTK GM2A GNGT1 GNS GOLGA4 GOLIM4 GOSR2 GPAA1 GPAM GPC1 GPC5 GPCPD1 GPR173 GPR63 GPRIN3 GPX1 GRAMD4 GRB10 GRB14 GRHL3 GSC GSN GSR GSTM2 GTF3C2 GTPBP3 GUCY1B1 GXYLT1 H1-2 H2AC15 H2AC6 H2AJ HACE1 HAND1 HAPLN3 HAUS4 HECTD3 HEG1 HELLS HERC2 HFM1 HIF1AN HILPDA HINT2 HIPK2 HLA-B HLX HMG20B HMGCR HMGCS1 HMGN2 HMGN4 HMMR HMOX1 HNRNPA0 HOOK1 HOXA3 HOXC13 HS6ST3 HSPA12A HSPA1B HSPA4L HSPB8 HSPH1 IDH2 IFI27 IFITM1 IFITM2 IFITM3 IFT38 IFT70A IFT88 IGF2R IGFBP2 IGFBP3 IGFBP4 IGFBP5 IGFBPL1 IGSF11 IGSF3 IMPDH2 IMPG1 ING4 INPP4A INSR INTS2 IQCC IQGAP2 IRF2BPL ISYNA1 ITGA2B ITGAD ITPR1 ITPR2 JAG1 JAM3 JMJD4 JPH2 JRK JRKL JUN JUP KANSL1 KANSL1L KBTBD7 KCNG1 KCNJ8 KCNQ2 KCTD12 KCTD7 KDM1B KDM6B KDM7A KDM8 KHDC1 KHDC4 KHDRBS3 KIAA0040 KIAA1217 KIAA1958 KIF1A KIF21A KIF3A KIF3B KIF5A KLC4 KLF12 KLF6 KLF8 KLHDC10 KLHDC9 KLHL18 KLHL31 KRT19 L1CAM LAMB2 LAMC3 LAMP3 LAP3 LENG8 LGALS3 LGI2 LHB LIFR LIG3 LIG4 LIMCH1 LIMK2 LIN28B LIN7C LINGO1 LMLN LNPEP LONP1 LPCAT1 LPCAT3 LPP LRATD2 LRFN3 LRP2 LRP4 LRRC42 LRRC58 LRRC66 LRRC69 LRRC8A LRRCC1 LRRFIP2 LRRTM4 LTBP4 LUZP1 LY6E LY6G5B LYPD6B LYSET LZTS1 MAF MAFA MAGI1 MAGOHB MAN2B1 MAP4 MAPK11 MAPRE3 MARCKSL1 MAST3 MAT2A MATN3 MBD2 MBTPS2 MC1R MCAM MCCC1 MCIDAS MCL1 MCM9 MCRIP2 MCTS1 MDK MDM2 MED1 MED12L MED16 MED30 MED7 MEN1 METTL23 MEX3A MGMT MIB2 MICA MICB MIEF1 MIGA1 MLANA MMP17 MN1 MNT MOAP1 MOB1B MOSMO MPND MPPED2 MRC2 MRPL12 MRPL16 MRPL28 MSRB1 MSRB3 MSX2 MTHFD2L MTIF2 MTMR12 MTPN MTR MTRF1L MTX1 MYOF MYRF NAA10 NAA30 NACA NADK2 NANP NAP1L3 NCKAP5 NCOA7 NCR3LG1 NDNF NDRG2 NDUFA1 NDUFA13 NDUFB10 NDUFB8 NDUFB9 NEDD1 NEFL NES NFIA NFIB NFU1 NHLH2 NID1 NIPSNAP1 NIPSNAP2 NKX2-2 NLK NME3 NOG NOL9 NOPCHAP1 NOTCH1 NOTCH3 NPAS1 NPTN NPTX2 NRCAM NRG4 NRN1 NRP1 NT5DC2 NT5DC3 NTN4 NUAK1 NUCB2 NUDCD2 NUDT15 NUDT19 NUDT7 NUDT8 NUF2 NUFIP2 OAS3 OAT OBSL1 ODAD2 ODC1 OGDHL OSGIN2 OSMR OSTF1 OSTM1 OTUD3 OTULINL P3H2 PABIR1 PACSIN3 PAG1 PALD1 PAM PAN3 PAPOLA PAPOLG PAQR3 PAQR7 PAQR8 PARD3B PARD6B PARP1 PAXX PBK PBXIP1 PCCB PCDH20 PCDH9 PCF11 PCIF1 PCK2 PCLO PCNX4 PCSK1N PCYOX1L PDGFA PDGFC PDK1 PDK4 PDLIM3 PDP2 PDZRN3 PEA15 PELI2 PEX6 PFKFB2 PFKL PGAM2 PGBD4 PGF PGM2 PHEX PHF11 PI4K2B PIDD1 PIERCE1 PIGK PIGM PIGW PIGZ PIK3R1 PKN2 PLAG1 PLBD2 PLCB4 PLCH1 PLEKHA1 PLEKHB2 PLEKHG1 PLEKHG2 PLEKHG4 PLEKHH2 PLEKHM3 PLGRKT PLPBP PLPP3 PLPP6 PLS1 PLXNB2 PMCH PMP22 PNKP PNLIPRP1 PNMA1 PNPO PNPT1 POLE2 POLE4 POLR2G POLR2L POLR3G POLR3GL POLRMT POMK PORCN PPFIA3 PPFIBP1 PPIP5K2 PPM1B PPM1K PPP1R14C PPP1R2 PPP1R21 PPP1R3E PPP1R3F PPP1R9A PPP4R3B PPP4R4 PRDM16 PRDX2 PREX1 PRKACB PRKAR1A PRKCD PRKCH PRMT6 PROZ PRRX2 PRXL2A PRXL2B PSENEN PSG4 PSMD10 PSPC1 PSTPIP2 PTAR1 PTBP2 PTCH1 PTP4A3 PTPN13 PTPN2 PTPN3 PTPRJ PTPRS PTPRU PURB PUS7 PYCR3 PYGL QRICH2 RAB13 RAB31 RAB33B RAB35 RAB36 RAB3D RAB3IP RAB4A RAB5B RABAC1 RABIF RAD54L2 RANBP3L RANBP6 RAP2B RAPGEF4 RAPGEF5 RASEF RASGEF1B RASL11A RASSF1 RASSF3 RB1CC1 RBM27 RBM28 RBM33 RBP7 RC3H1 RCC1 RCOR1 RDH10 RECK REEP2 REEP3 REEP6 RELL1 RESF1 RETREG1 REX1BD RFK RFXAP RGCC RGS16 RGS2 RGS5 RHBDD2 RHOF RILPL2 RIMS3 RMND1 RNASEH2C RNASET2 RNF122 RNF141 RNF144A RNF169 RNF215 ROBO3 RPGR RPS2 RPS6KA2 RPS6KA3 RREB1 RRP7A RSPO2 RTL8B RTN2 RTN4RL1 RUNDC1 RUVBL2 RWDD2B SACK1B SAMD13 SAMD5 SAMD9 SAT1 SAXO2 SBNO1 SCAND1 SCARB1 SCN5A SCN9A SCOC SCYL3 SDC1 SDC2 SDK2 SEC14L1 SEC31B SEC61B SELENBP1 SELENOP SEMA3C SEMA3D SENP6 SEPSECS SERP2 SERPINE2 SERTAD1 SESN1 SFRP1 SFT2D3 SGPP1 SH3BGR SH3BP1 SHISA2 SIX5 SLC12A2 SLC16A13 SLC16A14 SLC16A2 SLC16A5 SLC16A9 SLC1A2 SLC25A1 SLC25A10 SLC25A11 SLC25A24 SLC25A30 SLC25A53 SLC29A4 SLC2A3 SLC30A2 SLC35F5 SLC37A4 SLC38A4 SLC39A10 SLC39A4 SLC43A1 SLC44A2 SLC47A1 SLC60A1 SLC7A2 SLC7A8 SLC8B1 SLC9A3 SLFN11 SMARCA1 SMARCC2 SMC3 SMCHD1 SMIM10 SMIM19 SMIM7 SMN1 SMPD1 SMPD2 SNAP23 SNRPD2 SNRPG SNUPN SOCS2 SOCS4 SOCS5 SORBS1 SORL1 SOX17 SOX9 SP1 SPATA20 SPATA7 SPATS1 SPIN3 SPRY4 SPRYD4 SPTBN1 SPTBN2 SQLE SRD5A1 SRPRA SRRM1 SRSF8 SS18L1 SSC5D SSH3 ST3GAL6 STC2 STK17A STK32C STMN3 STPG2 STX3 SUCLG2 SULT1A1 SUOX SURF1 SVEP1 SYDE2 SYNE2 SYNM SYT15 TAC1 TAF15 TAF7L TANC1 TBC1D2B TBC1D8 TBKBP1 TBL1XR1 TBL3 TBX2 TBX3 TC2N TCP11L2 TEF TERF1 TEX22 TFAM TFAP2A TFAP2C TGFBR1 TGFBR2 THBD THNSL1 THOC3 TIAM1 TIMM17A TIMM8A TIMP2 TIMP3 TIRAP TLE3 TLE4 TLE5 TMA7 TMBIM4 TMC6 TMC7 TMCO4 TMEM107 TMEM135 TMEM141 TMEM14C TMEM150C TMEM167A TMEM17 TMEM231 TMEM245 TMEM263 TMEM268 TMEM33 TMEM38B TMEM41B TMEM64 TMEM86B TMEM87B TMOD2 TMPO TMT1A TMTC3 TNFRSF10D TNFRSF12A TNIP2 TNNT1 TNRC6A TOMM22 TOP6BL TOR1AIP2 TOR3A TP53I3 TPRG1L TRAK2 TRAM1L1 TRIM2 TRIM25 TRIM52 TRIM56 TRMT61B TRPT1 TSLIG2 TSPAN11 TSPAN18 TSPAN2 TSPYL4 TTLL11 TTYH2 TUBA1A TUBB1 TUBB2B TUBB4A TUFM TUG1 TUSC2 TUT1 TXLNA TXNL1 TYW2 UBA2 UBA6 UBB UBE2M UBE2Q1 UBFD1 UBR5 UCP2 UGDH UHMK1 UNC5B UPRT UROS USP31 USPL1 VAMP1 VAMP2 VAPB VCAN VIPR1 VMAC VPS13A VPS13C VPS13D VWA8 WARS2 WDCP WDR44 WDR54 WDR5B WDR88 WDR91 WDSUB1 WNT11 WNT5A XCL1 XKR6 XPC XRCC2 XRCC4 ZBED8 ZBTB1 ZBTB16 ZBTB18 ZBTB20 ZBTB26 ZBTB33 ZBTB4 ZBTB47 ZBTB5 ZC3H13 ZC3H4 ZC3H6 ZDHHC9 ZFC3H1 ZFP2 ZFP30 ZFP62 ZFP69 ZFP92 ZFPM2 ZHX3 ZKSCAN3 ZKSCAN7 ZKSCAN8 ZMAT2 ZMPSTE24 ZMYM1 ZMYM6 ZNF112 ZNF140 ZNF169 ZNF18 ZNF195 ZNF250 ZNF253 ZNF26 ZNF260 ZNF266 ZNF280C ZNF322 ZNF331 ZNF33B ZNF345 ZNF354A ZNF358 ZNF37A ZNF41 ZNF426 ZNF439 ZNF440 ZNF45 ZNF462 ZNF506 ZNF512 ZNF518A ZNF519 ZNF529 ZNF546 ZNF562 ZNF583 ZNF589 ZNF594 ZNF605 ZNF606 ZNF621 ZNF646 ZNF700 ZNF704 ZNF713 ZNF738 ZNF746 ZNF75D ZNF778 ZNF782 ZNF789 ZNF79 ZNF791 ZNF850 ZNHIT2 ZRANB2 ZSCAN20 ZSCAN22 ZSCAN32 ZSCAN9 ZSWIM1

Column: pgen.1005610.s008.xlsx-3-LALA_Nuc-gene
Genes (1039): AARD AASDH ABCA2 ABCA3 ABHD10 ABHD16B ABRACL ACADS ACAT1 ACLY ACTBL2 ACTR2 ADA ADAM12 ADAMTS16 ADAMTS8 ADAP1 ADCY1 ADD3 ADGRA2 ADH5 ADI1 AFF2 AGBL3 AGBL5 AGO3 AGPAT5 AGRN AHCY AIF1L AKAP14 AKR1B1 AKR7A2 ALDH18A1 ALDH1L2 ALDH2 ALDH3B1 ALDH5A1 ALDH6A1 ALDOA ALYREF AMOT AMZ2 ANAPC4 ANAPC5 ANKRD12 ANKRD34B ANKRD63 ANKS6 ANP32A ANXA11 ANXA2 ANXA4 AP2A2 AP2S1 APCDD1 APEH APOBEC3D APOLD1 APOO APRT ARF3 ARHGAP23 ARHGAP28 ARHGAP30 ARHGEF25 ASCL5 ASF1B ASIC1 ASNS ASPNAT ASS1 ATAT1 ATP2B4 ATP5F1D ATP5MC1 ATP5MC2 ATP5MC3 ATP5MJ ATP5PO ATP8A1 ATXN10 AUNIP AURKAIP1 B4GALNT3 B4GALNT4 BBS10 BCKDHB BCL7C BCL9L BMF BPHL BRAT1 BTBD2 BTBD9 BTF3 BTN2A1 C11orf68 C11orf71 C12orf76 C17orf67 C1QTNF6 C1orf35 C2orf68 C7orf25 CADPS2 CALHM5 CALM1 CALM3 CAMKK1 CAMTA2 CAPG CAPN1 CBS CBX5 CBY1 CCBE1 CCDC102B CCDC106 CCDC25 CCDC80 CCDC88C CCDC90B CCDC9B CCHCR1 CCM2 CCN1 CCN2 CCNE1 CCNY CCZ1 CD151 CD200R1 CD320 CDON CELF2 CELSR1 CENPU CERCAM CERS1 CETN2 CFD CGA CGNL1 CGREF1 CHCHD2 CHD3 CHD4 CHID1 CHRAC1 CHST15 CIMAP1B CIPC CKB CLDN1 CLDN18 CLEC11A CLGN CLIP3 CLK1 CLTA CMBL CNGA1 CNN1 COA8 COASY COG4 COL18A1 COL26A1 COL2A1 COL5A1 COL6A2 COLEC12 COMMD4 COMTD1 COPG1 CORO1B COX17 COX4I1 COX5A COX5B CPE CPT1A CRAT CREBRF CRLF3 CRY2 CRYL1 CSNK1G2 CSPG5 CSRP2 CTSV CTXN1 CUEDC2 CWC15 CXCL12 CXCL8 CXorf38 CYB561D1 CYC1 CYFIP2 CYP3A7-CYP3A51P CYP51A1 DAZAP1 DBI DBN1 DBNDD1 DCAF4L1 DCAF5 DCP1B DCTN1 DCTPP1 DDIT4 DDX6 DECR1 DHFR DHRS11 DHRS3 DLX1 DMD DNAJC19 DNAJC28 DNLZ DOCK11 DOCK4 DPM3 DPP3 DPP7 DPY19L4 DPYSL2 DSEL DSTN DTD1 DUS1L DUSP1 DUT DYNLL1 EBF2 EBF4 EBPL ECHS1 ECI2 EDN1 EEF1D EEF1G EEPD1 EFCAB13 EFEMP1 EFHD2 EFNB3 EGFL7 EGR1 EHBP1L1 EID2B EIF3I EIF4EBP1 EIF5A EIF5A2 ELAC1 ELFN1 ELOVL6 EML3 EMP1 EMSY ENO1 ENY2 EPB41L2 EPB41L4A EPHA3 EPM2AIP1 EPPK1 ERLIN2 ETFA ETFB ETS1 ETV5 EXOC4 FABP3 FADD FADS1 FADS2 FAM110B FAM114A1 FAM117B FAM120C FAM151B FAM186B FAM20C FAM219B FAM229A FASN FAT3 FAT4 FBLN1 FBN2 FBXW5 FDFT1 FDPS FECH FEZ1 FGFBP3 FGFR4 FILIP1 FKBP10 FKBP9 FLRT2 FLYWCH2 FOSL2 FOXD1 FOXP1 FOXP2 FOXP4 FRAS1 FREM2 FSD1L FSIP1 FSTL3 FZD8 G6PD GAA GAB2 GABARAPL1 GADD45GIP1 GALK1 GALNT12 GALNT2 GALNT6 GALNT7 GAMT GANAB GAPDH GAS1 GAS6 GATA6 GCSH GDF6 GEM GFRA1 GGCT GLDC GLI3 GLS2 GLTPD2 GLYCTK GMPR GMPR2 GNB1 GNG4 GPC3 GPI GPNMB GPR153 GPRIN3 GPX1 GPX4 GRAMD4 GRB10 GRB14 GREM1 GRHL3 GRID1 GSS GSTP1 H1-0 H2AC6 H2AZ1 H2BC21 H3-3A H3C4 H4C12 H4C16 H4C8 H6PD HADH HAP1 HAUS7 HBEGF HCN2 HDGF HDHD5 HES6 HEXIM2 HEY1 HGSNAT HINT1 HIP1 HLX HMBS HMG20B HMGA1 HMGA2 HMGCL HMGCS1 HMGN2 HNMT HNRNPC HNRNPDL HNRNPUL1 HOXA13 HOXA3 HSBP1 HSD17B6 HSPA1B HSPG2 HTRA1 HTRA3 ICA1 ICAM1 IDH2 IDH3B IER5L IFITM2 IFTAP IGF2BP3 IGFBP5 IL12RB2 IL32 ILF3 IMMT IMPA2 IMPACT IMPDH2 INHBB INSIG1 INTS1 IQGAP2 IRF2BP2 IRF2BPL IRX3 ISOC2 ISYNA1 ITGA6 ITGAD ITGB3 JARID2 JPH2 JPT1 JRK KANSL1L KCNC3 KCNH6 KCTD15 KDM1B KHDC1 KHDC4 KIAA0040 KIAA1586 KIF1A KIF5A KLHL31 KRABD2 KRT17 LAMA1 LAMA4 LAMB1 LAMC3 LAMTOR2 LAMTOR4 LARS1 LCMT2 LDHA LDHB LDHC LDLR LETM1 LGALS3 LGALS3BP LGR4 LGR5 LIF LIG1 LIMCH1 LMF1 LMO4 LMTK3 LNPEP LONP1 LOXL4 LPAR1 LPCAT1 LRATD2 LRP2 LRRC37A3 LRRC45 LRRFIP2 LSM4 LSM5 LSM7 LSR LTBP1 LTBP4 LY6G5B LYPD1 LYSET MACROH2A2 MAD1L1 MAGED2 MAN2B1 MAN2B2 MAOB MAP2K2 MAP7D2 MAPK11 MAPK3 MAPRE3 MARCKS MAT2A MCL1 MCM5 MCM6 MCM7 MCM9 MDH1 MDH2 MDK MEGF8 MEIS2 MEX3B MGMT MIB2 MIF MIPEP MLLT6 MLST8 MMAB MMP11 MMP12 MMP15 MMP17 MMP2 MMUT MN1 MOAP1 MOV10 MPL MPP4 MPPED2 MRC2 MRPL11 MRPL16 MRPL17 MRPL23 MRPL24 MRPL28 MRPL58 MRPS34 MT2A MTA1 MTA2 MTHFD2L MTRF1L MXD4 MYC MYH10 MYL6B MYO1F NAA10 NACA NADK NADK2 NAPB NCS1 NDNF NDUFA13 NDUFAB1 NDUFAF6 NDUFB10 NDUFB6 NDUFB8 NDUFB9 NDUFS7 NDUFS8 NDUFV1 NDUFV2 NEBL NECTIN4 NGFR NHERF2 NID2 NIPSNAP1 NIPSNAP2 NME3 NME4 NNT NOTCH3 NPM3 NPNT NPPB NR2F6 NR3C2 NR4A1 NRARP NRCAM NRG4 NRP1 NT5DC2 NUBP2 NUCB1 NUCKS1 NUDT15 NUP210 OAF OAS3 OAZ2 OBSCN OBSL1 OCA2 ODAD2 ODF2 OGDHL OLR1 ORC2 OSGIN2 OSMR OSTM1 OXCT1 PABIR2 PACSIN3 PAICS PAK1 PALM PANK1 PAPSS1 PAQR8 PARK7 PARM1 PARVB PBX1 PCCB PCDH9 PCF11 PCIF1 PCK2 PCNA PCYOX1L PDCD11 PDCD4 PDGFA PDGFRL PDIA4 PDLIM1 PDLIM2 PDXDC1 PDZD4 PEBP1 PEX2 PFKL PFKP PGAM1 PGK1 PGM1 PGM2L1 PHB2 PHC2 PHGDH PHYH PIGK PIK3R3 PKDCC PKM PKN1 PLCH1 PLEKHG4 PLGRKT PLPP6 PLXNB2 PNLIPRP1 PODXL2 POGLUT3 POLD1 POLD2 POLE POLE2 POLR2G POLR3K POMT2 PPDPF PPIA PPIF PPP1CA PPP1R14B PPP1R15A PPP1R3E PPP1R3F PPP4R3B PRDM16 PRDX1 PRDX2 PRDX5 PRDX6 PRRX2 PRSS12 PRXL2A PRXL2B PSMA1 PSMA4 PSMB5 PSMC3IP PSMD9 PSME1 PTCH1 PTP4A3 PTPN13 PTPN2 PTPN23 PTPRE PTPRS PXDN PYCR1 PYGL PYM1 RAB10 RAB13 RAB1B RAB35 RAB40B RAB40C RAB8A RABIF RAC1 RAC3 RALA RALB RANBP3L RAPGEF4 RAPGEF5 RASL10B RASL11A RASSF1 RASSF3 RB1CC1 RBBP7 RBFOX2 RBP7 RCC1 RCN1 RDH10 RELB RETREG1 RFLNB RFXAP RGMA RGS16 RHBDL3 RHOA RHOBTB1 RHOT2 RIDA RMDN1 RMND1 RNASET2 RNF122 RNF187 RNH1 ROBO1 ROR1 RPL10A RPL11 RPL12 RPL13 RPL13A RPL14 RPL15 RPL18A RPL22 RPL23 RPL24 RPL27A RPL32 RPL34 RPL36 RPL38 RPL41 RPL7A RPL9 RPLP0 RPLP1 RPLP2 RPS12 RPS16 RPS18 RPS2 RPS21 RPS25 RPS3A RPS5 RPS6 RPS6KL1 RPS8 RPS9 RPSA RRM1 RSPO2 RTL6 RTL8B RUFY3 RUVBL2 RWDD4 RYR2 SAMD13 SAMD9 SAP18 SAP30 SAXO2 SCD SCN9A SCRIB SDC3 SDK1 SDK2 SEC14L1 SEC14L2 SEC61B SEMA3A SEMA3D SEMA6A SENP5 SERP2 SERPINB6 SERPINH1 SERPINI1 SESN3 SFT2D3 SHISA2 SHISAL1 SKAP2 SLC16A2 SLC18B1 SLC1A2 SLC25A1 SLC25A10 SLC25A13 SLC25A3 SLC37A4 SLC38A10 SLC43A1 SLFN11 SLIT2 SMARCE1 SMN1 SMOC1 SMYD4 SND1 SNRNP25 SNTA1 SNX11 SOCS4 SOD1 SORBS1 SOX2 SOX4 SOX9 SPATA20 SPATA31H1 SPRYD4 SPTBN2 SPTLC2 SREBF2 SRSF7 SSC5D SSH3 SSRP1 ST3GAL1 STK11 STMN3 STMP1 STOML2 STX3 SUB1 SUCLG2 SULF1 SULT1A1 SUMO3 SYP SYT15 TANC1 TARBP1 TBC1D1 TBC1D4 TBC1D8 TBCD TCTA TCTN1 TELO2 TERT TESC TET1 TEX14 TEX22 THBS2 TIGD1 TIMELESS TIMMDC1 TINAGL1 TIRAP TLCD5 TLE3 TLE5 TM7SF3 TMBIM4 TMC2 TMEM107 TMEM132A TMEM14A TMEM150C TMEM161A TMEM250 TMEM35B TMEM42 TMEM69 TMSB10 TMT1A TNFRSF12A TNRC18 TOP6BL TP53I3 TP53INP2 TPI1 TPX2 TRAM1L1 TRAP1 TRAPPC4 TRAPPC6A TRIB1 TRIM17 TRIM24 TRIM52 TRIM7 TRNT1 TSHZ1 TSHZ3 TSLIG2 TSPAN9 TSPO TSPYL4 TTC3 TTC36 TTLL1 TTYH3 TUBA1A TUBB1 TUFM TUG1 TXLNA TXN TXN2 TXNIP U2SURP UACA UBB UBE2I UBE2M UBE2QL1 UBTF UCHL1 UEVLD UHRF1 UNC5C UQCR11 UQCRC1 UROS USPL1 UTRN VAMP1 VAMP2 VCAN VEGFB VGLL3 VIPR1 VWDE WDCP WDR18 WDR5 WDR59 WDR82 WDR88 WDR91 WIPF1 WNT11 WWC3 XRCC2 XTBD1 ZBED8 ZBTB20 ZBTB26 ZBTB5 ZC3H4 ZC3H6 ZFC3H1 ZFHX4 ZFP2 ZFP36 ZFP69 ZFPM2 ZMYND19 ZNF107 ZNF140 ZNF169 ZNF181 ZNF254 ZNF256 ZNF285 ZNF302 ZNF322 ZNF354B ZNF358 ZNF362 ZNF404 ZNF41 ZNF426 ZNF441 ZNF45 ZNF496 ZNF503 ZNF506 ZNF512 ZNF519 ZNF546 ZNF562 ZNF583 ZNF589 ZNF594 ZNF606 ZNF608 ZNF641 ZNF678 ZNF717 ZNF771 ZNF776 ZNF778 ZNF782 ZNF785 ZNF789 ZNF791 ZNF91 ZNF92 ZSCAN22 ZSCAN32 ZWINT

Column: pgen.1005610.s009.xlsx-1_DEGs_UP-Associated_Gene_1
Caption: (PROMPTs, also known as TSSa-RNAs)[21,22], antisense RNAs (AS), primary miRNA (pri-miRNA), ncSNHG, or lncRNA (**S2 Table**)  High confidence DEG list.These datasets include the upregulated and downregulated genes that were identified in all three datasets.(XLSX)  Click here for additional data file
Genes (226): AASDH ACSBG2 ACVR2A AFDN AGBL3 AGBL5 AGPAT5 ALG8 ANKFY1 ANKRD10 ANKRD11 ANKRD34B APOLD1 ASCC3 ATAT1 ATG16L2 BACH1 BBS10 BOC BPGM BTBD9 C2orf68 CAMTA1 CAPN10 CASC3 CCN1 CD200R1 CD46 CEP72 CHCHD1 CHD1 CHD3 CHORDC1 CHRAC1 CIPC CKS2 CLDN18 CMPK1 CTDP1 CYB561D1 DCK DGKE DNAAF2 DNAJA1 DNAJC28 DNAJC3 DYNC1LI1 EFCAB13 EID2B EIF3J EIF5 EMC3 EPB41L4A EPM2AIP1 ERLIN1 ETS1 ETV5 FABP3 FAM120C FAM186B FAM219B FGFBP3 FOXD2 FOXJ2 FOXP1 FRMD6 FSD1L FSIP1 FUBP3 GLS2 GOLGB1 GOT1 GRHL3 GSK3B H2AZ1 HNRNPA3 HOXA3 HS6ST2 HSPA8 IGF1R IGF2BP3 ILF3 ITGAD ITGB1 JPH2 JRK KANSL1L KAT7 KHDC1 KHDC4 KLHL31 KPNA4 L3MBTL1 LGALS3 LHX1 LIMA1 LMAN1 LRRFIP2 LYSET MAN1A1 MAPK9 MAT2A MCL1 MEIS2 MIB2 MMGT1 MOAP1 MTHFD2L NADK2 NFYC NIPBL NKX2-4 NRF1 OAS3 OSGIN2 OSMR OSTM1 PAXBP1 PAXIP1 PCIF1 PFN2 PHF2 PIGK PLPP6 PNISR PNLIPRP1 PPP1R12A PPP1R3E PPP4R3B PRPF38B PSMA5 PTPN2 PUM3 RABGAP1 RABIF RAD51 RAP2A RB1CC1 RFX3 RFXAP RMND1 RNF139 RNPC3 RPL8 RRAGC RTL8B RTN4 RWDD1 SAMD13 SAMD9 SAXO2 SCAMP1 SCUBE3 SEH1L SEPTIN7 SERINC5 SERP2 SETD5 SLC30A9 SMC2 SMN1 SOCS4 STAM STX3 SYDE2 SYT15 TAB2 TBK1 TBX2 TCEAL1 TEX22 TFIP11 TMEM107 TMEM147 TMEM214 TNFRSF12A TOP6BL TP53I3 TPD52L2 TPRG1L TRAM1L1 TRIM52 TRMT61A TSG101 TSLIG2 TSPYL4 TUBB1 TUBB4B TXLNA UBR4 UQCRC2 USPL1 VAMP1 VAMP2 VPS13B WAPL WASL WDR88 XRCC2 ZBED8 ZBTB20 ZBTB26 ZBTB47 ZBTB5 ZEB1 ZFC3H1 ZFP2 ZFP69 ZFPM2 ZNF143 ZNF169 ZNF41 ZNF436 ZNF512 ZNF546 ZNF583 ZNF589 ZNF594 ZNF606 ZNF622 ZNF674 ZNF778 ZNF782 ZNF789 ZNF791 ZNF891

Column: pgen.1005610.s009.xlsx-1_DEGs_UP-Associated_Gene_2
Genes (10): CEP43 EHMT1 GAPDHS GLRX5 GSTO1 KHDC4 LYSET MLH1 PPAT RBM7

Column: pgen.1005610.s009.xlsx-2-DEGs_DOWN-gene
Genes (127): ACAT1 ALDH1L2 ALDH2 ALDH6A1 AMZ2 APEH APRT ASNS ASPNAT ASS1 ATP2B4 ATP5MC3 BTBD2 CALM1 CAPN1 CBS CCBE1 CCDC106 CCDC80 CDON CELF2 CHID1 CPT1A CTSV CYC1 CYFIP2 DDIT4 DDX6 DECR1 DHRS3 DMD DOCK11 DOCK4 EFNB3 EHBP1L1 EIF4EBP1 EPHA3 FAM117B FAT4 FGFR4 FREM2 FZD8 GALK1 GALNT12 GAMT GAS1 GATA6 GFRA1 GPX1 GRAMD4 GRB14 HMGCS1 HMGN2 IDH2 IFITM2 IGFBP5 IMPDH2 IQGAP2 IRF2BPL ISYNA1 KIF1A LIMCH1 LNPEP LONP1 LRATD2 MDK MMP17 MN1 MRPL16 MRPL28 NAA10 NADK2 NDNF NDUFB10 NDUFB8 NIPSNAP2 NOTCH3 NRCAM NRP1 NT5DC2 OBSL1 OGDHL PACSIN3 PAQR8 PCCB PCDH9 PCK2 PCYOX1L PDGFA PLGRKT POLR2G PRDM16 PRDX2 PRRX2 PRXL2B PTCH1 PTP4A3 PTPRS PYGL RAPGEF5 RASL11A RDH10 RGS16 RSPO2 RUVBL2 SEC61B SEMA3D SHISA2 SLC16A2 SLC25A1 SLC43A1 SLFN11 SOX9 SPATA20 SSH3 STMN3 SUCLG2 SULT1A1 TLE3 TMT1A TUBA1A UBB UROS VCAN VIPR1 WNT11 ZC3H4
